Paper: PMC9649734
Source: Rummagene, which extracts columns of genes from supplementary tables. Genes are given as human symbols even where the study used another organism, and not in the table's order.

Column: 42003_2022_4192_MOESM7_ESM.xlsx-Supplementary_Data_04-Unnamed_18
Caption: with different regulatory marks was observed for most proxies in multiple tissues (Supplementary Data **4**)  Supplementary Data 4
Genes (27): ARID1B ATF7 CBFA2T2 CBFA2T3 CREB1 CTCF E4F1 ESRRA HES1 MLLT1 PKNOX1 RAD21 REST SMARCA4 TAL1 TCF12 TEAD4 YBX1 ZKSCAN1 ZNF207 ZNF473 ZNF513 ZNF521 ZNF571 ZNF658 ZNF680 ZNF785

Column: 42003_2022_4192_MOESM7_ESM.xlsx-Supplementary_Data_04-Unnamed_26
Caption: with different regulatory marks was observed for most proxies in multiple tissues (Supplementary Data **4**)  Supplementary Data 4
Genes (15): ATF6 CREB1 CREB3L1 CREB3L2 MEOX2 MYBL2 NKX3-2 PBX1 PBX2 PBX3 PBX4 TEAD1 TEAD3 TEAD4 TOPORS
